Paper: PMC7875385
Gene lists read by software from the paper's tables and supplementary files (Rummagene). Names were converted to human gene symbols, whatever the organism studied; row order is not kept.

Column: pgen.1008540.s021.xlsx-DGE_-_androgen_deprivation-Genes_differentially_expressed_with_MED19_overexpression_under_androgen_deprivation_vehicle_treatment_-_related_to_heatmap_in_Figure_4A
Caption: change≥1.5 and p-adj≤0.05; UBE2C and MYC fell below the 1.5-fold cut-off (Fig 4A and **S1 Table**)  Full list of 151 genes from RNA-seq significantly altered ≥1.5-fold (p-adj≤0.05) in MED19 LNCaP cells compared to control LNCaP cells, cultured under androgen deprivation for 3 days and treated overnight (16 h) with ethanol vehicle.76 genes are upregulated (including MED19, top) and 75 genes are downregulated. P-values, p-adjusted values, fold changes, and gene descriptions are shown for each gene (sheet 1). Genes responsive to R1881 treatment from the RNA-seq (sheet 2), AR targets from ChEA (sheet 3), and androgen-responsive or AR targets from the literature (sheet 4) are shown.(XLSX)  Click here for additional data file
Genes (142): ABCA1, ACSL4, ACTRT3, ADAM2, AGBL3, AHNAK2, AMACR, ARHGAP20, ASPH, ATP1B1, BCHE, BDNF, BEND4, BRINP3, BRSK1, C2orf72, CACNA1D, CACNA1G, CACNA1H, CACNB2, CAMK2N1, CCDC85A, COL5A1, CP, CTNNA3, DDIT4L, DENND1B, DNAJC12, DOCK10, DPP4, DSC2, DSC3, DSG2, EFNB2, ENOX1, EPHA3, EPHA5, EPHA6, EPHA7, EXTL1, FAM110B, FAR2, FAT1, FBXO15, FERMT2, FHOD3, FN1, FRAS1, FRY, GALNT3, GALNT7, GNAI1, GRB14, GRIK2, GRIN3A, GSDME, GSN, ID4, INPP4B, IQGAP2, ITGA1, JAG1, KCNN2, KCNU1, KLHL1, LAMB1, LHX9, LPAR3, LRRTM3, LTBP1, LTN1, MAGEA4, MAGEC2, MANEA, MAOA, MAP1LC3A, MAP3K8, MAPK4, MAPRE2, MARCHF3, MAST4, MATN2, MED19, MEGF10, MYNN, MYO1B, NAALAD2, NEFL, NFASC, NFKBIZ, NIPSNAP3A, NRG3, NTNG1, P3H2, PDE1A, PHLDA1, PKIB, PLA2G2A, PLCH1, PLD1, PLK2, PRKAA2, PTPN21, PXDN, RAB27A, RALYL, RANBP3L, RAP2B, RASSF2, RBM24, RCAN2, REEP2, RELN, RNASE4, RPS6KA3, SEMA3C, SLC10A7, SLC16A7, SLC39A8, SLC44A1, SORL1, SPRED1, SQOR, ST6GAL1, SYDE2, SYT4, TAFA2, TBC1D4, THBS1, TMEM144, TMEM45A, TMEM47, TMPRSS11E, TMSB4X, TOX3, UGT2B10, UNC13C, VANGL2, VPS54, VWF, ZNF385B, ZPLD1

Column: pgen.1008540.s021.xlsx-AR_ChEA-Genes_differentially_expressed_with_MED19_overexpression_under_androgen_deprivation_that_are_AR_targets_from_ChEA_analysis
Genes (52): ABCA1, ACSL4, AGBL3, AMACR, ASPH, ATP1B1, BCHE, DPP4, DSC3, ENOX1, EPHA5, EPHA7, FAR2, FAT1, FBXO15, FERMT2, FN1, GALNT3, GNAI1, GRIK2, ID4, IQGAP2, JAG1, KCNN2, KCNU1, LPAR3, MANEA, MAOA, MAPK4, MAST4, MEGF10, MYO1B, NRG3, NTNG1, PRKAA2, PTPN21, PXDN, RALYL, RANBP3L, RELN, RPS6KA3, SLC10A7, SLC16A7, SORL1, SPRED1, SQOR, SYT4, TAFA2, THBS1, TMEM45A, ZNF385B, ZPLD1

Column: pgen.1008540.s021.xlsx-AR_literature-Genes_differentially_expressed_with_MED19_overexpression_under_androgen_deprivation_that_are_associated_with_AR_in_the_literature
Genes (33): ADAM2, ATP1B1, BCHE, BDNF, CAMK2N1, DPP4, EFNB2, EPHA3, FHOD3, FN1, GALNT7, GNAI1, GRIN3A, INPP4B, JAG1, LRRTM3, MANEA, MAOA, NIPSNAP3A, PKIB, PLA2G2A, RAB27A, RCAN2, RELN, SEMA3C, SLC16A7, ST6GAL1, SYT4, TBC1D4, THBS1, TMSB4X, TOX3, UGT2B10

Column: pgen.1008540.s022.xlsx-DGE_-_R1881_treatment-Genes_differentially_expressed_with_MED19_overexpression_in_the_presence_of_androgens_R1881_treatment_-_related_to_heatmap_in_Figure_4B
Caption: androgens (78 genes upregulated and 231 downregulated, fold change≥1.5 and p-adj≤0.05) (Fig 4B and **S2 Table**)  Full list of 309 genes from RNA-seq significantly altered ≥1.5-fold (p-adj≤0.05) in MED19 LNCaP cells compared to control LNCaP cells, cultured under androgen deprivation for 3 days and treated overnight (16 h) with 10 nM R1881.78 genes are upregulated (including MED19, top) and 231 genes are downregulated. P-values, p-adjusted values, fold changes, and gene descriptions are shown for each gene (sheet 1). Genes responsive to R1881 treatment from the RNA-seq (sheet 2), AR targets from ChEA (sheet 3), and androgen-responsive or AR targets from the literature (sheet 4), are shown.(XLSX)  Click here for additional data file
Genes (290): ABCA12, ACTRT3, ADAM7, ADAMTS15, ADCY1, AGAP2, AGBL3, AHNAK2, AKAP12, AKAP6, ALX4, AMOTL2, ANGPT2, ANKRD29, ANTXR1, APBB1, APOD, APOL3, ARG2, ATP1B1, ATRNL1, ATXN1, BARD1, BEND4, BEND7, BLNK, BMX, BOC, BRSK1, BTN2A2, C14orf132, C2orf72, CACNA1H, CACNG4, CADM2, CAMK2B, CAMKK1, CAPS2, CCDC141, CCDC69, CD163L1, CDK6, CDKN1C, CDON, CHST15, CHST2, CLUL1, CNTD1, COL5A1, COLEC12, CRIM1, CUX2, CXCR4, CYP1A1, CYP39A1, CYRIA, DCAF5, DCLK2, DDIT4L, DNAH6, DNASE2B, DOCK4, DOCK8, DPP4, DPYSL5, DSC2, DSC3, DSEL, ECE1, ELF4, ELOVL7, EML5, EMP1, ENHO, ENOX1, ENPP5, EPHA3, EPHA5, EPHA6, EPHB6, ERBB2, ERO1B, ETNK2, F2R, FAM110B, FAM111B, FAR2, FBLN2, FGD1, FHOD3, FLT4, FN1, FRMPD2, FRMPD3, FRY, FSTL1, GAB1, GFPT2, GLDC, GLYATL2, GNAI1, GPLD1, GPR137B, GPR158, GPRC5B, GRIK1, GRIN2C, GRIN3A, GSDME, GUCY1A2, HACD1, HGD, HS2ST1, ID4, IGF1, IGSF3, IL17RD, INHBB, INPP4B, IQGAP2, IRS2, ITGA1, ITGA5, ITPRID2, JAG1, JAK2, JARID2, JCAD, KALRN, KCND3, KCNH2, KCP, KLHL1, KLHL13, L3MBTL3, LAMA1, LAMB1, LAT2, LIMD2, LPAR3, LRRTM3, LRRTM4, LTBP1, MAGEA4, MAGEC2, MAN1C1, MAPK10, MAST4, MATN2, MDK, MED19, MGAT4A, MMP16, MOGAT2, MSI1, MYO1B, NAALAD2, NEFL, NFASC, NFATC4, NHLRC4, NIPSNAP3A, NKX3-2, NOTCH3, NPC1, NQO1, NRG3, NTNG1, OGDHL, OPRL1, P3H2, PAK1, PARP14, PBX1, PDE3A, PEG3, PELI2, PGBD1, PGLYRP2, PGM2L1, PHLDA1, PITPNC1, PKNOX2, PLA1A, PLA2G2A, PLCH1, PLEKHA2, PLEKHD1, PLIN4, PLK2, PNMA2, PPAN, PPM1A, PPP4R4, PRICKLE2, PRKAA2, PRKAR2B, PTPN21, PXDN, RAB27A, RALGPS2, RALYL, RASAL2, RASSF2, RASSF8, RBM24, RBPMS, RDH10, REEP2, RELN, REP15, REPS2, RET, RIMS1, RIMS4, RLN1, RNF150, ROBO1, ROM1, RPF2, RUNX1, RXFP3, SACK1E, SALL2, SBK1, SCD5, SDC2, SDK1, SEC11C, SEMA3C, SEPTIN3, SERPINB5, SH3BGRL2, SLC16A10, SLC16A6, SLC16A7, SLC1A1, SLC25A34, SLC35F1, SLC38A4, SLC39A8, SLC5A6, SLC6A9, SLIT1, SMAD3, SMO, SORBS2, SORL1, SOX9, SPAG17, SPECC1, SPOCK1, SPRED1, SPTBN1, SQOR, ST3GAL5, ST8SIA4, STC2, SVIL, SYCE2, SYDE2, SYT4, TAFA2, TARP, TBC1D4, TGFB2, THBS1, THSD7A, TLN2, TMEM140, TMEM45B, TMEM47, TMPRSS11E, TMPRSS4, TMSB4X, TNS3, TRERF1, TRMT61A, TRPS1, TWIST1, UNC13C, UNC5C, VANGL2, VASH1, VASH2, VPS37D, VWF, WNT5A, ZNF385A, ZNF385B

Column: pgen.1008540.s022.xlsx-AR_ChEA-Genes_differentially_expressed_with_MED19_overexpression_in_the_presence_of_androgens_that_are_AR_targets_from_ChEA_analysis
Genes (82): ADAM7, ADAMTS15, ADCY1, AGBL3, AKAP12, AKAP6, ANKRD29, ATP1B1, ATRNL1, BARD1, BLNK, CCDC141, CRIM1, CYRIA, DCLK2, DNAH6, DNASE2B, DOCK8, DPP4, DSC3, DSEL, ELOVL7, EML5, ENOX1, EPHA5, ERO1B, FAR2, FN1, GAB1, GLDC, GLYATL2, GNAI1, GPR158, GRIK1, HGD, ID4, IGF1, IQGAP2, IRS2, JAG1, KALRN, LAMA1, LPAR3, LRRTM4, MAST4, MMP16, MYO1B, NRG3, NTNG1, PBX1, PELI2, PITPNC1, PPM1A, PRKAA2, PRKAR2B, PTPN21, PXDN, RALYL, RASAL2, RELN, REP15, RIMS1, SBK1, SDK1, SLC16A7, SLC1A1, SLC38A4, SORBS2, SOX9, SPOCK1, SPRED1, SQOR, ST3GAL5, SYT4, TAFA2, THBS1, THSD7A, TLN2, TNS3, VASH1, WNT5A, ZNF385B

Column: pgen.1008540.s022.xlsx-AR_literature-Genes_differentially_expressed_with_MED19_overexpression_in_the_presence_of_androgens_that_are_associated_with_AR_in_the_literature
Genes (51): ADAMTS15, ADCY1, APOD, ARG2, ATP1B1, BMX, CDK6, CXCR4, CYP1A1, DPP4, ELOVL7, EPHA3, ERBB2, FHOD3, FN1, FSTL1, GNAI1, GPR158, GRIN3A, ID4, IGF1, INHBB, INPP4B, IRS2, JAG1, JAK2, LAT2, MDK, NFATC4, NIPSNAP3A, PEG3, PLA2G2A, RAB27A, RELN, ROBO1, RUNX1, SDK1, SEMA3C, SLC16A6, SLC16A7, SMAD3, ST8SIA4, SYT4, TARP, TBC1D4, TGFB2, THBS1, TMSB4X, TRPS1, TWIST1, WNT5A

Column: pgen.1008540.s027.xlsx-FLAG_peaks_in_control_LNCaP-FLAG_peaks_in_control_LNCaP_cells_-_R1881_-_related_to_venn_diagrams_in_Supplemental_Figure_S8C
Caption: to AR occupancy (see detailed ChIP-seq section under Materials and Methods) (S8 Fig and **S7 Table**)  AR occupancy score QC and background peaks.AR occupancy scores for PSA and FKBP5 (sheet 1); and list of background peaks for IgG (sheet 2) and FLAG in control LNCaP cells (sheet 3) for ChIP-seq.(XLSX)  Click here for additional data file
Genes (94): ACP4, ACTG1, ADAMTS1, ANHX, ANKRD30BL, ARHGDIA, ATF4, ATP4A, BAIAP3, BTRC, C12orf57, CARTPT, CCDC200, CDK11B, CFAP69, CIRBP, CLDN4, CLK3, COMP, CTBP1, DALRD3, DLEC1, DLG2, DNAJC9, DVL1, EAPP, EEF1A1, EEF2KMT, EHMT1, EPPK1, FARP2, FBXL17, FCGR2A, GALC, GCNT1, GPT, GRAP, GRAPL, HFM1, HMGN4, HNRNPA2B1, KCNQ2, KIF2C, KLK3, MAZ, MED19, METRN, MRPL28, MX1, MXRA8, MYC, MYO1D, NAT10, NBPF15, NKX3-1, PARP16, PDE3A, PHPT1, PID1, PLEKHG4B, PMF1-BGLAP, POLG2, PPIAL4E, PPP1R10, RAD23A, RPS28, SACK1E, SCRIB, SIRT4, SLC25A10, SNAPC5, SPDEF, SPRY3, SREBF1, SULF1, SYCE2, SYNRG, TEX14, TM7SF2, TNFRSF6B, TP53TG3, TXNIP, UBC, UNC45B, WBP1L, WDR6, WDR74, ZBTB45, ZC3H10, ZNF254, ZNF276, ZNF467, ZNF580, ZNF581

Column: pgen.1008540.s025.xlsx-upregulated_genes-Top_100_androgen-induced_genes_for_control_LNCaP_cells_and_for_MED19_LNCaP_cells_-_related_to_heatmaps_in_Figure_5A_and_5B
Caption: cells, respectively, indicating that MED19 alters which genes AR regulates in response to androgens (**S5 Table**)  Response of MED19 LNCaP cells vs. control LNCaP cells to androgens.Top 100 androgen-induced (sheet 1) and androgen-repressed (sheet 2) genes for control LNCaP cells and MED19 LNCaP cells, with fold changes for each shown in comparison. Genes with 1.5-fold or more change in mRNA expression in response to androgen only in control LNCaP cells (sheet 3) or only in MED19 LNCaP cells (sheet 4).(XLSX)  Click here for additional data file
Genes (116): ADH1C, AFF3, AKAP12, ALPK2, ANGPT2, ANKRD37, ATP1A2, AZGP1, BHLHA15, CACNG4, CADPS2, CCDC141, CCDC160, CCN4, CENPN, CHRNA2, CSGALNACT1, CTNNA2, CUX2, CXCR4, CYP11A1, DOCK8, DUOX1, EAF2, ELOVL2, ELOVL7, EMP1, ENTREP1, ERRFI1, F5, FAM107A, FKBP5, FOXD4, GNMT, HPGD, HS3ST4, HSD17B2, IGF1R, IRS2, KL, KLK2, KLK3, KLK4, KRT72, KRT73, LAMA1, LAT2, LIFR, LOX, MAF, MAK, MAML2, MICAL1, MNMIP1, MOGAT2, MYBPC1, NCAPD3, NDRG1, NKX3-1, NNMT, NNT, NPPC, ORM1, ORM2, OTULINL, PDE3A, PGLYRP2, PHLDB2, PKP1, PLA2G4E, PLA2G5, PLP1, PRAG1, PRODH, PTCRA, PTGER4, RCSD1, REP15, RFX6, RGS4, RHOU, RUNX1, SDK1, SLC15A2, SLC16A6, SLC26A3, SLC2A3, SLC2A5, SLC35F1, SLC38A4, SLC45A3, SLC6A3, SNAI2, SOX9, SP9, SPOCK1, ST6GALNAC1, STEAP4, TARP, TBX15, TG, TGFB2, TGM2, THSD7A, TMCC3, TMEM100, TMEM121B, TMPRSS2, TNFAIP3, TRPM8, TTN, TUBA3D, TUBA3E, WIPI1, WNT7B, WWTR1

Column: pgen.1008540.s025.xlsx-downregulated_genes-Top_100_androgen-repressed_genes_for_control_LNCaP_cells_and_for_MED19_LNCaP_cells_-_related_to_heatmaps_in_Figure_5A_and_5B
Genes (119): ABCA1, ABCA12, ABCB11, ABCG2, ACKR3, ACTRT3, ADAM2, ADD2, ADM, ADRA1A, AMIGO2, ANKRD62, APLF, APOL4, ARHGAP20, B3GNT6, BCHE, BDNF, BMX, CAMK2N1, CCDC80, CCDC83, CD200, CDH26, CDHR1, CERK, CNBD1, CNTN2, COL5A2, COLEC12, CSRNP3, CTTNBP2, CYP7A1, DAPK1, DIO1, DIPK2B, DOCK10, DSG4, EFHC2, FAM177B, FAM184B, FFAR2, FLT3, GASK1A, GASK1B, GCG, GIMAP6, GPR63, GRAMD1C, GRIK1, HEPACAM, HS6ST2, IL1B, IL1RN, IL36G, IL36RN, KCNJ13, KCNU1, KLHL32, KRT80, LHX9, LRRC31, LRRN1, LRRTM3, MAN1A1, MANEA, MAPRE2, MATN2, MCC, MECOM, MEGF10, MET, MID1, MMP16, MYB, MYLK, MYRIP, NDP, NIPSNAP3B, OIT3, OPRK1, OR51E1, PCDH11X, PCED1B, PGM2L1, PKIB, PLA2G2F, PLD1, PPP1R14C, PTPRB, REEP1, RGS17, ROR2, SALL4, SERPINI1, SI, SLC17A4, SLC30A10, SLC5A1, SLC60A1, SLC6A20, SLITRK3, SPTLC3, ST6GALNAC5, STAC, SYT1, SYTL2, TGM3, TLL1, TMEM140, TNFSF15, TSHZ3, UGT2A3, UGT2B15, UNC13C, VAV3, VWA2, VWC2L, WDR38

Column: pgen.1008540.s026.xlsx-Vehicle-Genes_differentially_expressed_with_MED19_overexpression_under_androgen_deprivation_-_related_to_heatmap_in_Figure_4A
Caption: androgens also occupied by MED19, indicating direct regulation by MED19 (Fig 4A and 4B, **S6 Table**)  FLAG-MED19, AR, and H3K27ac occupancy in MED19 LNCaP cells at genes differentially expressed with MED19 overexpression in the absence and presence of androgens.Occupancy shown for androgen deprivation (sheet 1) and with R1881 treatment (sheet 2), with fold change in expression upon MED19 overexpression indicated. Androgen responsiveness of each gene in control LNCaP cells and MED19 LNCaP cells is also indicated. AR occupancy scores for LRRTM3 (sheet 3), MAST4 (sheet 4), and MAOA (sheet 5).(XLSX)  Click here for additional data file
Genes (70): ABCA1, ADAM2, AGBL3, AMACR, ARHGAP20, ASPH, ATP1B1, BCHE, BDNF, BRINP3, CAMK2N1, CCDC85A, CTNNA3, DDIT4L, DENND1B, DNAJC12, DOCK10, DPP4, DSC2, DSC3, DSG2, EFNB2, EPHA3, EPHA5, EPHA6, EPHA7, FBXO15, FRAS1, GALNT3, GNAI1, GRIK2, GRIN3A, KCNN2, LHX9, LRRTM3, LTN1, MAGEA4, MANEA, MAOA, MAPRE2, NAALAD2, NFKBIZ, NIPSNAP3A, NRG3, NTNG1, PDE1A, PHLDA1, PKIB, PLA2G2A, PLCH1, PLD1, RAB27A, RALYL, RAP2B, RBM24, SEMA3C, SLC16A7, SLC39A8, SLC44A1, SQOR, SYT4, TAFA2, THBS1, TMEM144, TMPRSS11E, TMSB4X, TOX3, UNC13C, ZNF385B, ZPLD1

Column: pgen.1008540.s026.xlsx-Vehicle-Unnamed_8
Genes (69): ACSL4, ACTRT3, AHNAK2, BEND4, BRSK1, C2orf72, CACNA1D, CACNA1G, CACNA1H, CACNB2, COL5A1, CP, ENOX1, EXTL1, FAM110B, FAR2, FAT1, FERMT2, FHOD3, FRY, GALNT7, GRB14, GSDME, GSN, ID4, INPP4B, IQGAP2, ITGA1, JAG1, KCNU1, KLHL1, LAMB1, LPAR3, LTBP1, MAGEC2, MAP1LC3A, MAP3K8, MAPK4, MAST4, MATN2, MEGF10, MYNN, MYO1B, NEFL, NFASC, P3H2, PLK2, PRKAA2, PTPN21, PXDN, RANBP3L, RASSF2, RCAN2, REEP2, RELN, RNASE4, RPS6KA3, SLC10A7, SORL1, SPRED1, ST6GAL1, SYDE2, TBC1D4, TMEM45A, TMEM47, UGT2B10, VANGL2, VPS54, VWF

Column: pgen.1008540.s026.xlsx-R1881-Genes_differentially_expressed_with_MED19_overexpression_with_R1881_treatment_-_related_to_heatmap_in_Figure_4B
Genes (70): ABCA12, AGAP2, AGBL3, ANKRD29, ATP1B1, BARD1, CAMKK1, CD163L1, CYP1A1, DCAF5, DDIT4L, DPP4, DSC2, DSC3, EPHA3, EPHA5, EPHA6, FAM111B, FN1, GLYATL2, GNAI1, GPR158, GRIN3A, HGD, ITPRID2, LRRTM3, LRRTM4, MAGEA4, MMP16, NAALAD2, NIPSNAP3A, NPC1, NQO1, NRG3, NTNG1, PGLYRP2, PHLDA1, PLA2G2A, PLCH1, PPAN, RAB27A, RALYL, RBM24, RPF2, RUNX1, RXFP3, SEC11C, SEMA3C, SLC16A10, SLC16A6, SLC16A7, SLC39A8, SLC5A6, SLC6A9, SOX9, SQOR, ST8SIA4, STC2, SYT4, TAFA2, TGFB2, THBS1, TMEM140, TMEM45B, TMPRSS11E, TMSB4X, TRMT61A, UNC13C, UNC5C, ZNF385B

Column: pgen.1008540.s026.xlsx-R1881-Unnamed_8
Genes (219): ACTRT3, ADAM7, ADAMTS15, ADCY1, AHNAK2, AKAP12, AKAP6, ALX4, AMOTL2, ANGPT2, ANTXR1, APBB1, APOD, APOL3, ARG2, ATRNL1, ATXN1, BEND4, BEND7, BLNK, BMX, BOC, BRSK1, BTN2A2, C14orf132, C2orf72, CACNA1H, CACNG4, CADM2, CAMK2B, CAPS2, CCDC141, CCDC69, CDK6, CDKN1C, CDON, CHST15, CHST2, CLUL1, CNTD1, COL5A1, COLEC12, CRIM1, CUX2, CXCR4, CYP39A1, CYRIA, DCLK2, DNAH6, DNASE2B, DOCK4, DOCK8, DPYSL5, DSEL, ECE1, ELF4, ELOVL7, EML5, EMP1, ENHO, ENOX1, ENPP5, EPHB6, ERBB2, ERO1B, ETNK2, F2R, FAM110B, FAR2, FBLN2, FGD1, FHOD3, FLT4, FRMPD2, FRMPD3, FRY, FSTL1, GAB1, GFPT2, GLDC, GPLD1, GPR137B, GPRC5B, GRIK1, GRIN2C, GSDME, GUCY1A2, HACD1, HS2ST1, ID4, IGF1, IGSF3, IL17RD, INHBB, INPP4B, IQGAP2, IRS2, ITGA1, ITGA5, JAG1, JAK2, JARID2, JCAD, KALRN, KCND3, KCNH2, KCP, KLHL1, KLHL13, L3MBTL3, LAMA1, LAMB1, LAT2, LIMD2, LPAR3, LTBP1, MAGEC2, MAN1C1, MAPK10, MAST4, MATN2, MDK, MGAT4A, MOGAT2, MSI1, MYO1B, NEFL, NFASC, NFATC4, NHLRC4, NKX3-2, NOTCH3, OGDHL, OPRL1, P3H2, PAK1, PARP14, PBX1, PDE3A, PEG3, PELI2, PGBD1, PGM2L1, PITPNC1, PKNOX2, PLA1A, PLEKHA2, PLEKHD1, PLIN4, PLK2, PNMA2, PPM1A, PPP4R4, PRICKLE2, PRKAA2, PRKAR2B, PTPN21, PXDN, RALGPS2, RASAL2, RASSF2, RASSF8, RBPMS, RDH10, REEP2, RELN, REP15, REPS2, RET, RIMS1, RIMS4, RLN1, RNF150, ROBO1, ROM1, SACK1E, SALL2, SBK1, SCD5, SDC2, SDK1, SEPTIN3, SERPINB5, SH3BGRL2, SLC1A1, SLC25A34, SLC35F1, SLC38A4, SLIT1, SMAD3, SMO, SORBS2, SORL1, SPAG17, SPECC1, SPOCK1, SPRED1, SPTBN1, ST3GAL5, SVIL, SYCE2, SYDE2, TARP, TBC1D4, THSD7A, TLN2, TMEM47, TMPRSS4, TNS3, TRERF1, TRPS1, TWIST1, VANGL2, VASH1, VASH2, VPS37D, VWF, WNT5A, ZNF385A
